Paper: PMC4107281
Source: Rummagene, which extracts columns of genes from supplementary tables. Genes are given as human symbols even where the study used another organism, and not in the table's order.

Column: 403_2014_Article_1471.nxml--Haplotype_1154_460_405
Caption: −1154 G/A, −460 T/C, and +405 G/C polymorphism of VEGF are shown in Table **3**  Haplotype frequencies for VEGF −1154 G/A, −460 T/C and +405 G/C estimated using PHASE version 2.1ACGGCGGTGATGGTCATCACCGCC
Genes (5): DOCK11, GCG, GUCY2C, GGT1, ATM
